Gene lists read by software from the paper's tables and supplementary files (Rummagene). Names were converted to human gene symbols, whatever the organism studied; row order is not kept.

Genes (6): ALDOA, MYL1, PGAM2, SMPX, TNNI2, TNNT3
Column: pharmaceutics-13-02175.nxml--Unnamed_1
Caption: was used as “gold standard”/positive control, and GAPDH expression was used as normalization control (**Table 2**)  InPeps Ric1-Ric4 effects on the expression of genes related to gluconeogenesis and skeletal muscle contractionSymbolPPARγCreb1ALDOACox4i1PGAM2TNNI2TNNT3SMPXMYL1

Paper: PMC8708875
